Gene lists read by software from the paper's tables and supplementary files (Rummagene). Names were converted to human gene symbols, whatever the organism studied; row order is not kept.

Genes (18): AHSP, SAA4, KIT, ORM2, APOC3, FAP, PI16, VWF, IGF2, ORM1, MMP3, PIGR, LUM, CBLN4, APOC4, THBS4, OMD, APEH
Column: CMMM2021-5799348.nxml--Gene_name
Caption: OMD. The top 10 upregulated and 10 downregulated proteins in SLE are listed in **Table 1**  The top 10 upregulated and 10 downregulated proteins in SLE are listedORM1ORM2APOC3APOC4IGLV3-10MMP3SAA4IGLV3-27VWFPIGRLUMPI16AHSPIGF2FAPTHBS4APEHCBLN4KITOMD

Paper: PMC8505100
